Gene lists read by software from the paper's tables and supplementary files (Rummagene). Names were converted to human gene symbols, whatever the organism studied; row order is not kept.

Genes (5): CCL27, CRP, KITLG, CCL2, TNFSF10
Column: v1.xml-Table_2-Variable

Paper: PMC13513676
